Paper: PMC5583324
Gene lists read by software from the paper's tables and supplementary files (Rummagene). Names were converted to human gene symbols, whatever the organism studied; row order is not kept.

Column: 41598_2017_10869_MOESM2_ESM.xlsx-network_flat_file-The_TF-TG_lncRNA_network_flat_file
Caption: Dataset 1
Genes (43): AR ATF3 CEBPA CEBPB CTCF E2F1 E2F4 E2F6 EGR1 EP300 ERG ESR1 ESR2 ETS1 FOS FOSL2 GATA1 HSF1 JUN JUND MYC NFYA NFYB NRF1 POU2F2 PPARG RARA SMAD3 SMAD4 SP1 SPI1 SREBF1 SREBF2 SRF STAT1 STAT2 TCF7L2 TF TFAP2A TFAP2C TP63 USF1 YY1

Column: 41598_2017_10869_MOESM2_ESM.xlsx-network_flat_file-Unnamed_1
Caption: Dataset 1
Genes (457): ABCB10 ABCC1 ABCC4 ABCG1 ACLY ACO2 ACSL1 ACTA2 ACTB ACTR3 ADAM17 ADAR ADH1B AGGF1 AGPS AHCYL1 AKR1A1 ALDOA ALOX5 ANPEP ANXA2 APOE AQP3 AREG ARF4 ARID5B ARL1 ARL6IP5 ASNS ATF3 ATP1A1 ATP2A2 B2M B4GALT5 BCAT1 BCL2L1 BCL6 C1QBP C1QTNF3 C3 C4A CALM1 CALR CAPN2 CAPZA1 CASP2 CASP3 CCDC6 CCL11 CCL3 CCL5 CCN1 CCN2 CCNB1 CCND1 CCND3 CCT3 CCT6A CD14 CD163 CD24 CD2AP CD44 CD63 CD69 CD9 CD99 CDC16 CDH1 CDK11A CDK4 CDKN2B CDKN2C CEBPD CEBPZ CELF1 CFB CHI3L1 CHUK CKS2 CLDN1 CLU CMAS CNPY2 COG5 COL18A1 COL1A1 COL1A2 COL3A1 COL4A1 COL4A2 COL5A1 COL5A2 COL6A1 COL6A2 COL6A3 COX17 COX6A1 CPSF1 CPT2 CSK CSNK2A1 CSNK2B CSTB CTSB CTSC CTSD CTSS CXCL10 CXCL12 CXCL8 CXCR4 CYBA CYCS CYP19A1 CYP1A2 CYP1B1 CYP3A5 DAP3 DBI DCTN3 DDX1 DDX5 DHX15 DKC1 DLC1 DLD DNMT1 DPYSL3 DRAM1 EAPP EBF1 ECT2 EGR1 EIF2AK2 EIF2S1 EIF3I EIF4A1 EIF4B EIF4E2 EIF4G1 EIF4H EIF5A2 ELF4 EMP1 ENC1 ENO1 EPCAM ESD ESR1 ETF1 EZR F13A1 FABP4 FAS FBLN1 FBXO32 FDFT1 FDPS FEN1 FGF18 FGF9 FGFR1 FGFR2 FLT1 FN1 FOXO1 FST FXR1 FYB1 GADD45B GAK GALC GALNT3 GAPDH GBP1 GCH1 GCLM GGH GGT1 GPD2 GSK3B GSS GSTO1 GTF3A H1-0 H2AX HBA1 HBB HBG1 HDAC1 HDLBP HEY1 HGF HIPK2 HLA-DPB1 HLA-DRA HLA-E HLA-G HNRNPA2B1 HOXB2 HOXB3 HOXB7 HSP90AA1 HSP90B1 HSPA1A HSPA4 HSPA5 HSPA8 HSPB1 HSPE1 ID2 ID3 IER3 IFI30 IFI6 IFIT1 IFIT3 IFITM1 IGF1 IGFBP2 IGK ILK IRF7 ISG15 ITGA11 ITGAM ITGB1 ITGB5 IVNS1ABP JUN KHSRP KIAA1217 KIF23 KIF2A KRT18 KRT19 LAMA1 LAMA4 LAMP1 LAMP2 LDHA LEF1 LEP LGALS1 LHB LMNA LYN LYZ M6PR MACROD1 MAD2L1 MAGOH MAN2A1 MAPRE1 MBD4 MBNL1 MCAM MCM3AP MCM5 MCTS1 MDH1 MEIS1 MELTF MGP MIF MKNK2 MMAB MMP1 MMP2 MMP7 MNDA MSN MSR1 MT1G MT2A MUC1 MX1 MYC MYD88 MYH9 MYO6 NAT1 NBN NBPF1 NCOA3 NDUFS1 NDUFV1 NEDD9 NF1 NFKBIA NID2 NIT1 NME1 NME3 NOL7 NOX4 NR2F2 NRAS NT5E NUP62 NUP88 OAS1 ODC1 OGN P3H4 P4HA1 PAFAH1B1 PAICS PCMT1 PCNA PDE4C PDGFA PDHA1 PDK4 PDPN PECAM1 PEX3 PGR PIK3R3 PLAT PLAU PLAUR PMEPA1 PNOC POLB POLR1C PPARD PPID PPP1CB PPP1R7 PPP2CA PPP2R1B PRKACA PRKAR2B PRKDC PSAP PSEN1 PSMB1 PSMB5 PSMD14 PSMD7 PSMD8 PTDSS1 PTEN PTGDS PTGER4 PTP4A1 PTPRC PTPRO PURA PWP1 RAB11A RARRES1 RBBP4 RBBP8 RBM3 RBM39 RBM8A RETN RGS16 RGS2 RHOG RIDA RPL27A RRM1 RRM2 RUNX2 RXYLT1 S100A6 SAT1 SCARB2 SCGB2A1 SCNN1A SDC1 SEC23B SERBP1 SERPINB1 SERPINB9 SERPINE1 SFN SLC20A1 SLC26A2 SLC2A3 SLC31A1 SLC39A8 SMAD2 SMC1A SMC3 SNAPC1 SOCS3 SORD SP3 SP4 SPP1 SQLE SRD5A1 SRI SRM SRSF5 SSTR2 ST6GAL1 STAT1 STAT3 SYMPK TAGLN TALDO1 TAPBP TCF4 TCIRG1 TDO2 TFAP2C TFDP1 TGFBR3 THBS1 THY1 TIMMDC1 TIMP1 TIMP3 TMED10 TMF1 TNC TNFAIP6 TNFRSF10B TNFRSF1A TNPO1 TOP1 TOP2A TOPBP1 TPI1 TPM1 TPM2 TPR TUBG1 TUG1 TWIST1 TXN TYMS UBC UBE2L3 UBP1 UCP2 USP4 VAPA VAV2 VCAM1 VCAN VDAC1 VDR VEGFA WARS1 WFDC2 YBX3 YY1 ZMPSTE24 ZNF146 ZNF410
